Paper: PMC5513527
Source: Rummagene, which extracts columns of genes from supplementary tables. Genes are given as human symbols even where the study used another organism, and not in the table's order.

Column: Supplementarytable_S1.xls-Proteins_Diseases-Protein_Name_HUGO
Caption: Supplementary material
Genes (629): KCNMB1, IRF4, TLR7, BSN, FUT6, BMP1, BLOC1S5, NCAM1, IVL, COG3, FANCL, NCOA1, HPS4, SUMF1, GNPAT, HPS1, ATF4, FOXJ1, INHBA, LRP6, SDHA, LDB1, LDB2, CFL1, CYP11A1, CDC42, STAT4, PMM2, PLA2G4A, SFXN2, HPD, PRC1, CD40, BARD1, RPL37A, CRTAP, MFAP5, FNIP2, ALG14, FYN, MC4R, HSPE1, GCK, TCF12, CCDC68, CASP1, DYNC1I1, DAB2, CLN5, SPAST, PRNP, GLUL, TRPC1, POLG2, GTF2H1, CDH6, BLOC1S1, NUDT19, MLH3, MUC12, CTNNBIP1, CHAT, TRAF3IP3, FANCD2, CBL, LRP2, ALK, TGFBR2, MYB, ASAH1, TPP1, TFRC, ALAD, POMGNT1, COL3A1, RBPJ, TNNT3, TNFSF11, SDHB, RHEB, IL21R, CALM2, RPS6KA1, BBS9, GBA1, EXOSC10, CA2, KCNN3, TNNT2, PROK2, CSPG4, NDEL1, SMAD3, SMAD2, PIAS4, RAC1, KCNJ11, NFKBIA, PFKL, DCK, CBFB, C3, ANXA1, PDZD7, BACH1, ASS1, SUZ12, LRP5, MLH1, IRF2BP2, JUN, TRIP13, ENTPD3, FGFR1, POLR3D, BLNK, E2F3, GNAQ, SLIT3, COL18A1, KLHL1, KCNQ1, UMPS, GABRA5, PIGH, POU2F1, SUN2, F2, GHR, AKT1, ELOB, PEX12, ATF6, DPM3, NR5A2, KRT1, ENOPH1, MPI, PINK1, TNNT1, BAG3, CD74, WDR19, KCNJ3, TUBB3, HSD11B2, ACO2, ITSN1, PALB2, ACTC1, FGG, FLG, DYNC1LI2, ERCC8, CACNA2D1, XRCC3, FAABTP, USH1C, PEX7, PSMB2, TMEM67, NEUROG1, CNGA3, COPS5, GANAB, B2M, PHKG2, TNFSF13B, AGT, HSD3B2, IL17RA, GNAT2, HLA-DQA1, CP, RAPSN, CTNNB1, KLC2, RPL12, TP53, ST8SIA1, ETS2, MAP2K1, MPL, CCP110, VPREB1, NOD2, AMH, PNPLA2, TCN1, PEX10, COL12A1, MECR, DPM1, PDILT, BANF1, NAB2, SUFU, GATA1, GRPEL2, ARHGDIA, ABCB1, RARS1, TRAF6, NR5A1, HADHA, MED13L, STUB1, SORBS1, IL2RB, CTSD, LGR4, RNH1, RPS28, PER2, COG6, INS, LMNB1, SDHD, WASHC3, C1QA, FOXI1, CDC37, TERF2, PTGIR, MEIS1, FBN1, SHH, CD79A, PPFIA1, HPS5, PKP2, ATOX1, RBMX2, HSP90AA1, MAP3K3, MAP3K5, TBP, EPHA4, XRCC4, TNNI2, GLB1, BBS5, MTA2, TICAM1, NOG, CCL11, TFAP2C, PEX1, CFLAR, PDCD10, FZD8, MYOD1, ADGRV1, NSD1, NR0B1, CHMP4B, EFNA2, DUOX2, TJP2, ALG5, ACTN2, POLR3A, CLN8, EZH1, TERF1, ACVR2B, HFE, CAPZA2, APOB, MC2R, POLG, AMHR2, MEPCE, EHHADH, NCF2, GRIN1, HLA-C, TNFRSF13B, CBFA2T3, PDGFC, B3GAT2, STX16, IL18, PEX6, GBE1, CTR9, HSF1, DLAT, PEX5, NR0B2, EWSR1, ALG11, TAB1, SPTB, AMBN, STRN4, PAX8, ARSA, PLOD1, AHR, GPN3, PTH, BRCA1, MAP3K1, INSC, PAX6, MT-ND2, PPIB, PYGB, ALG3, TRPM1, CSTF3, MUC16, CYCS, FANCG, PDE6G, PRKAR1A, CYP2E1, SOX9, NKX2-1, MKS1, F5, HLCS, NHERF2, FZD5, MYO15A, EIF6, UROD, DYNC2LI1, ACSS2, CYC1, PLCG2, GRID2IP, IMMT, LDLR, ITGB1BP1, RPL23, OSBPL10, XAB2, COG1, CCNDBP1, STN1, COL5A3, HBA1, RPS6KA5, PTCH1, CFH, CTBP1, AARS1, VAPA, CACNB1, MAPK14, NTRK2, POU1F1, RHOBTB1, CCR8, DVL3, NONO, IFNGR1, NPHS1, PLN, HPS6, ICOSLG, NIP7, FGF8, AP2A1, IFNG, ANK1, LEP, WHRN, AR, NFASC, ILK, TBK1, COL4A5, EDAR, LYZ, VEZT, NIT2, CIAO2B, NLGN2, TPO, IRF8, SERPINC1, ACSS1, INSR, RILP, MTNR1A, CNGB3, PRDM1, PRPF8, MDH2, PICK1, GJB1, SLC40A1, PBX1, PDCD6IP, GRIN2A, DLG1, DMD, PABPC1, GCSH, ETFA, SGK1, CTSS, TH, BRCA2, CHRD, SEC23A, RPL11, NLK, UBE2D3, FGF23, POLR3B, PAX3, TBX19, PMP22, MAGOH, C1GALT1C1, STX6, RRM1, BMP2, MT-CO2, VPS39, COX10, HLA-DQB1, DDB1, ST8SIA3, EIF3M, HAND2, PRMT1, SMPD1, TRAF2, MYL2, ENPP1, RNF167, GFRA1, RUNX2, TCF3, PSAT1, SGCB, IL12A, GATA4, CXCR4, PEX19, XRCC2, PKP4, AXIN1, DOT1L, CH25H, HCRTR1, JAK2, TCAP, SPO11, BIRC3, CHMP1B, SOD2, ALG6, PRPSAP1, SFTPD, PIK3R4, SYK, VWF, SLPI, MRI1, GJB2, GP1BA, CLN6, PARD6A, KCNIP2, MESP2, BBS2, RFX5, PSEN1, MPZ, ARSH, CHRNB4, SOD3, NR1H2, BBS1, INPP5D, CEP250, TST, PIKFYVE, FAF1, ATP2A2, NR2F1, ADH6, TSHB, STRADB, GCLM, SNAPIN, PRLH, FGFR3, EIF2S1, CRLF2, ENKD1, MYH11, CASP3, BMPR1B, LMX1B, ERRFI1, SEC13, GALT, PSAP, LMO2, SET, SLC30A8, MUSK, BECN1, PGLS, PIGK, COLGALT2, PPP2CA, PHYKPL, ITGA2, LPAR2, MYH14, MAPKAPK3, MYH6, DPAGT1, U2AF2, CTSL, ICAM1, ACTR1A, NDST1, FGF1, PTN, SMARCA2, UTP3, RALGDS, HSPA8, GHRH, CARM1, DAG1, PNLIP, CRYAA, CXCR2, MAP2K4, ACAA1, PDE6C, APOA1, CXCL8, SFPQ, TARDBP, HBB, BBS7, HRAS, AP5Z1, EPRS1, ENSA, RAD51, FSHB, DHCR7, GYS2, RPL36, ARHGAP20, PDGFB, SIRT1, GUCY2D, ACTA2, GAD1, RPS15, RPL19, FZD6, TP53BP1, ABCG8, AGRP, IL10RA, AGPS, CBLL1, B3GALT6, CDK5, MSH2, PPP2CB, IFNLR1, KIF3A, LAMB3, AMFR, KITLG, NHP2, TRAF3, PLEC, ADSS2, TTN, ESR1, FKBP4, PAH, ATL1, IGFBP1, CYP17A1, TUBA1B, CD8A, SCN2B, PROKR2, CPSF2, TP73, GHRL, PDE4D, COL2A1, CD80, HSD3B1, NR2C2, IL2RG, TAL1, MLNR, NPC2, FANCM, TUBB2A, SLC2A4, DUOXA2, PIK3CA, RPS24, BTRC, FANCC, MYL9, ABCG5, GALNS, XPO5, REL, CCT4, MTR, NUP153, CHRNB2, CDH23, PKP1, UFL1, RELN, RIPK2
